Paper: PMC12719549
Source: Rummagene, which extracts columns of genes from supplementary tables. Genes are given as human symbols even where the study used another organism, and not in the table's order.

Column: JBT-39-e70659.nxml-Table_5-Unnamed_0
Genes (37): ABCA1, ABCA12, ABCA2, ABCA3, ABCA4, ABCA5, ABCA6, ABCA7, ABCA8, ABCB1, ABCB10, ABCB4, ABCB6, ABCB7, ABCB8, ABCB9, ABCC1, ABCC10, ABCC11, ABCC2, ABCC3, ABCC4, ABCC5, ABCC6, ABCC9, ABCD1, ABCD2, ABCD3, ABCD4, ABCE1, ABCF1, ABCF2, ABCG2, ABCG5, ABCG8, TAP1, TAP2

Column: JBT-39-e70659-s001.docx-0-Gene
Genes (50): ABCA1, ABCA12, ABCA2, ABCA3, ABCA4, ABCA5, ABCA6, ABCA7, ABCA8, ABCB1, ABCB10, ABCB11, ABCB4, ABCB6, ABCB7, ABCB8, ABCB9, ABCC1, ABCC10, ABCC11, ABCC2, ABCC3, ABCC4, ABCC5, ABCC6, ABCC9, ABCD1, ABCD2, ABCD3, ABCD4, ABCE1, ABCF1, ABCF2, ABCG1, ABCG2, ABCG5, ABCG8, SLCO1A2, SLCO1B1, SLCO1B3, SLCO1C1, SLCO2A1, SLCO2B1, SLCO3A1, SLCO4A1, SLCO4C1, SLCO5A1, SLCO6A1, TAP1, TAP2
